Gene lists read by software from the paper's tables and supplementary files (Rummagene). Names were converted to human gene symbols, whatever the organism studied; row order is not kept.

Genes (956): ADAR, XIAP, THBS1, COPS5, IRF1, TP53, ANO6, TCF4, CD14, EGLN2, TRIM60, IL22RA2, PSMA7, CMA1, AKT1, IGF1R, MARCHF5, PGLYRP2, ELF4, IRAK1, SYK, SOCS6, NFKB1, HSP90B1, IFNG, ZC3HAV1, RAD21, AIRE, TICAM2, RETNLB, GSTP1, CCNA2, IL36R, TRIM6, CXCR4, BTK, UBD, SIGLEC8, MFN2, TNFSF11, TNF, ELF1, TBK1, IL13, LRRFIP1, ITPR3, VENTX, SQSTM1, PPP3R1, SLAMF1, CARD16, TRIM67, CYBB, PROS1, ISG20, AP3B1, XRCC6, F11, OTUD7B, CRP, MST1R, HAVCR2, AKAP10, NFKBIZ, HLA-E, CFTR, HP, PRKX, CD53, TSC22D3, MAPK8, PKN1, MAP3K8, ANKRD17, CCR7, APOH, YWHAE, NLRP9, TOMM70, DHX36, PLEC, SPINK5, C4BPB, SLAMF7, GNB2, CORO2A, IL18, FLT4, CARD9, ARG1, PRKCD, NOX1, CCL5, DAB2IP, BCL10, CTNNAL1, FCN1, RNF5, POLR2F, RIPK2, IL15, SH2D1A, CLEC4C, NFE2L2, STAT5A, PQBP1, IL13RA1, IL12B, APOBEC3G, TANK, GATA4, DOK3, PTPN6, HERC5, ISG15, IFIT3, IFNGR1, ATG9A, ORAI1, NTN1, NAMPT, GAB1, CLEC9A, ANXA2, C1QBP, HSPD1, SIAH2, CCL17, LY96, SLAMF9, FLI1, XBP1, DYNC2I2, ARRB2, PPARGC1B, HMGB3, TXNIP, PDCD1LG2, CNOT4, PLA2G4A, DR1, BCL2, MAP3K1, ZFPM1, COPS8, CISH, CEACAM8, MFF, AIMP1, STIM1, CALCA, TPSB2, NLRP1, IRF5, C4BPA, TNK1, DUSP16, IRF2BP1, CCL2, IL1A, LGALS8, COX5B, PCBP2, S100A9, C5, CARD6, PYCARD, HMOX1, CDK9, TRIM58, SFTPA2, P2RX7, IL1R1, BIRC2, AICDA, TNFSF10, TRIM47, MOV10, CFP, MAP2K2, GAS6, TYRO3, OTUD5, AHR, CTSL, CXCL14, CNOT8, DEFA1, CTSB, CAMP, IRF6, S100A8, TSC1, JAK3, PRKACA, JAK2, OPTN, IL17F, PLA2G2A, C1S, RNF41, EHMT2, TRIM55, F2RL3, TNFRSF18, WAS, MTOR, AAMP, FPR2, MAP2K6, XDH, SIRT1, TRIM25, IFNGR2, AVP, TREM2, PRKDC, IL9, CEBPD, ANXA1, MS4A8, DHCR24, KCNJ8, IFITM2, BST2, INSIG1, PPP1CC, OAS3, IFNA2, IL10, IRAK3, FADD, MRGPRX2, CSK, ITGB1, NLRC4, LILRA2, TAB1, ATG16L1, ECSIT, MMP9, NFKB2, NOX4, HIF1AN, TRAF3, UCP2, ADCY8, CXCL11, TRIB2, DCD, PGLYRP4, TRIM49, CTSK, CD300LF, TRIM24, JAK1, MUC1, YJEFN3, TLR1, MAP2K1, IFIT1, USP17L2, FSTL1, IKBKB, FFAR2, STAT2, FXR1, PML, NCKAP1L, BMX, SPHK1, CASP8, RCOR1, STUB1, IRAK4, C5AR1, GRK5, PRKCA, RARRES2, PPP1CA, ITGB2, IRF7, PGLYRP1, EPOR, ADAM10, PTPN2, LGALS2, RAB11A, ATG5, SOCS3, CFH, CYLD, CLTC, ZFPM2, SLAMF6, TRIM14, C8B, IL12A, NUP214, FCN3, PCBP1, HRH4, MAPK1, PPARG, HMGB1, DEFB4B, WFDC12, ZBP1, TLR6, TYK2, RHBDF2, IL37, RNF125, MX1, IL18R1, IFIT2, NAIP, PRKN, MBL2, CTSH, SYP, VLDLR, REST, HSP90AA1, C8A, PLSCR1, CXCL12, TNFSF9, S100A10, EDIL3, CD63, PELI2, HMGB2, ELANE, TIRAP, IFI27, IFI6, MYH9, TOLLIP, ACHE, VEGFC, NLRC5, AHSG, NR4A3, UBQLN1, RSAD2, PTCH1, LAIR1, FANCC, MTA1, CBL, CDKN2A, SELE, CACTIN, VPS45, STING1, CD180, BPIFA1, CSF2RB, TRAF2, TRAF6, TIPE2, SIGIRR, DUOX2, TRIM37, NEU1, C3, PIAS3, CLEC4D, REL, FCGR2A, IL25, HNRNPL, UNC93B1, IL21, PROCR, DHX33, IL33, SIGLEC1, SLX4, TLR8, MASP1, DUOX1, CYTIP, FOXA2, PLK1, CTNNB1, CTSS, CASP4, OTUB1, CASP1, HSPBP1, TNFRSF13B, C8G, MAP3K12, STAT1, C6, DDX41, IL23A, ELOC, CD209, NLRP6, NFKBIB, IL19, IRAK1BP1, GPSM1, NFIL3, SPON2, TUFM, CGAS, JAM3, VEGFA, SFTPD, MAP2K4, SUGT1, TECPR1, NLRP11, FCN2, SAMHD1, VASP, DDX21, TRIM66, CRKL, PIK3AP1, ERAP1, C4B, CLEC1B, EPS8, RAG1, IRF2, TRAIP, LRRFIP2, IL32, CASP6, NLRP7, AKNA, SNX27, TPP2, NFATC4, IMPDH2, F2RL1, TNFAIP3, STAT6, NOD1, ABCG1, ITCH, SCAMP5, ATF2, EFTUD2, GNAI2, IRF8, SIGLEC7, RIPK1, LGALS4, TLR3, TRIM62, TAB2, MERTK, OAS2, PIK3C3, CCL1, SKP2, IL1B, TRIM28, TICAM1, ITGAX, ETS1, CCR3, NLRP4, XRCC5, ERBIN, APCS, CALCOCO2, C1QA, TP73, EIF4E, C7, OAS1, ILF3, PELI3, ACE2, DEFB103A, CD46, KLK1, AXL, RELA, BTN3A1, SCN5A, DHX9, IRF4, KHSRP, MARCO, ZC3H12A, RB1, ATF3, ZMYND11, IFNAR1, PIAS1, IL17C, CFB, CR2, SHARPIN, IFNA1, DUSP1, NUP153, CD5L, HSPA1A, UBE2W, IFI16, SIRPA, SOCS1, GOPC, CYBA, NR3C1, LY9, STAT5B, C1QC, PIK3CB, F2R, TPST1, STAT3, NKIRAS2, SMAD4, TRIM45, MAP3K4, PKLR, SPP1, ERN1, FGF7, NOXA1, DUSP10, ARF6, MID1, PRTN3, CD274, RELB, RORA, SNCA, C1R, IFNL2, HMGN2, PIAS2, LAT, NFAT5, BDKRB2, TLR5, NRAS, MAFB, HSF1, PTX3, WNT3A, PTMA, CALM1, DEFB1, DDX1, HACE1, DEFA5, MAP3K3, PTK2, GP2, GBP2, PPARGC1A, C1QB, CXCR1, CAPRIN1, AIM2, ACAP1, MAP1LC3C, TLR4, DHX58, FREM1, NLRP5, CNPY3, TBKBP1, TRIM26, IL4R, IL31, IP6K1, BIRC3, NFKBIE, EGFR, SPI1, USP7, ITGB3, IKBKG, MID2, BCL2A1, TRIM5, RAD23A, NR1H4, BECN1, RICTOR, NFATC3, PRKRA, GZMM, TAB3, ELP2, TNFRSF1B, GSK3B, PELI1, CTSG, MAP2K7, SIGLEC5, FZD1, PLCG2, PLAUR, NLRX1, TNFRSF1A, IL6ST, MUL1, MAP3K7, AGER, YY1, CEBPB, ING4, PTEN, TRIB3, HRG, TNIP1, MX2, CDK6, SMARCA4, UBE2N, MYD88, PTGES, OTUB2, UBE2V2, C5AR2, CLEC6A, CCR4, TREML2, MKNK1, GATA6, MAVS, S100A12, PTAFR, SIAH1, LTB4R, NOS2, CXCL10, CLEC7A, SIGLEC10, MLST8, CXCL2, LRRK2, IL27, SERPINB9, EGR1, CXCR3, C2, PLTP, SIVA1, P2RY14, TRIM21, RAC1, ITGAM, TRIM7, IFRD1, SIGLEC6, RACK1, EIF2AK2, BTN3A3, HDAC1, KAT2B, NLRP8, SERPINE1, IL17RE, TNFRSF12A, TRIM38, DDIT3, PLG, LEP, ELAVL1, RPS19, IFITM3, TRIM8, DDX3X, RCAN1, BIRC5, NOD2, ADRB2, LGMN, ICAM1, SMAD3, BTN3A2, CREB1, HIF1A, TREM1, IRF3, NLRP14, HSPA14, CXCR2, CASP7, GLI1, SERPING1, AQP3, SOCS5, NR1H3, TNFRSF9, PRKCE, FOXO3, LST1, KPNA1, ULK1, APOA1, OLFM4, TLR2, DMBT1, DICER1, CCNT1, MSR1, TRPV2, CXCL9, DEFA4, MFN1, MEFV, NFATC2, TRIM61, PSTPIP1, WNT2B, STAT4, CCR6, TRIM65, USP2, ARHGAP15, MMP7, TP63, BGN, NUMBL, RNASE7, ATF4, PTGES2, KIR3DL2, RUBCN, IFITM1, SARM1, E2F1, RIGI, IDO1, MAP3K5, VDR, CD200, SREBF2, IRAK2, RASGEF1B, MAP3K14, DCN, IL22, CCDC88A, NLRP10, RPS6KA4, TRIM32, NKIRAS1, TLR7, NLRP13, PARD3, ANGPT1, BCAR1, PTPN11, MIF, IFNL3, ZBTB16, KDM1A, SRC, JUN, SIGLEC11, LPCAT2, ANXA4, IFIH1, SLAMF8, THRB, NFKBIA, SLC15A4, GSK3A, GPR33, UNC5CL, RGMB, ADIPOQ, HAMP, NLRP2, EDN1, GRN, PTPRC, FBXW5, CTCF, DEFA3, C9, CASP10, RANBP9, APOBEC3A, C4A, RUNX3, CD8A, TRIM50, ASCC3, TRPM2, SREBF1, CD37, MAPK9, WNT9B, TRIM71, PDE12, NLRP3, IL33R, RBCK1, MMP12, PRMT1, MAPKAPK2, PGLYRP3, TRIM9, IL1RAPL1, SEMA3A, PIK3R1, RNF135, CARD18, SCAF11, CD27, ABL1, SMAD7, CTLA4, ITGA3, IL1RAP, NLRC3, CEBPE, ABCA1, NLRP12, USP4, TRIM13, TRAF1, RNF31, TRAFD1, NOTCH1, ITGAV, NRIP1, SLC22A3, SELENOK, PURA, TRIM27, CAMK2A, IFNL1, PDCD1, SIGLEC15, IL17A, SRXN1, MAPK14, CAV1, SMARCE1, MAP2K3, PLXNA4, RFTN1, DEFA6, RUSC1, HOXA9, CD300E, AMFR, TAX1BP1, CFLAR, IL4, CAMKK2, STAP2, TLR10, UCHL1, HDAC11, AZI2, CLEC4E, PIK3CA, KITLG, SIGLEC9, NXN, ATG12, SMAD6, TRADD, SOCS2, F2RL2, TRIM23, TRIM36, IL2RB, SDC4, CD36, MALT1, CD300A, IL2RG, RAC2, PIAS4, SMARCA2, G3BP1, APOBEC3B, PPP3CA, LGALS3, TRAF5, IKBKE, SCARB1, INPP5D, CHGA, PACSIN1, RPL19, LYN, TRIM56, DEFB103B, MASP2, TRIM15, PTK2B, IFNB1, HDAC2, FCGR1A, PTGS2, TIFA, RPS6KA5, GJA1, FPR1, HRAS, CEACAM1, PPP4C, AIP, CD1D, PPIA, RIPK3, LGALS1, PMAIP1, ITPR1, TRAT1, TRIM63, CD22, CASP12, SCARF1, DNM1L, ELOB, CHUK, IRF9, LCN2, IL1R2, BCL3, TRIM42, WDR62, SNAP23, RNASEL, PIN1, TNIP3, IL6, DLK1, TLR9, IGF1, SENP2, CTSD, BID, ELMOD2, LILRA4, LTBR, TRIM22, RXRA, GNAI3, GLRX, LY86, CXCL8, RGS2, LGALS9
Column: 41598_2019_42750_MOESM4_ESM.xlsx-Innate_DB_genes-Gene_Symbol
Caption: test: p = 0.0002 and autoimmunity (p = 2.6 × 10−15); see Supplementary Table **S3**  Supplementary Dataset 3

Paper: PMC6472354
